Paper: PMC12170991
Source: Rummagene, which extracts columns of genes from supplementary tables. Genes are given as human symbols even where the study used another organism, and not in the table's order.

Column: jcav16p2720s1.pdf-6-0_04
Genes (10): CALD1 S100P SMIM22 SPINK1 LGALS4 SPARC EPCAM VIM LGALS1 IGFBP7

Column: jcav16p2720s1.pdf-6-0_08
Genes (11): CD74 TPM1 MET CEACAM6 RPS28 LTF MUC6 FUT1 CEACAM5 REG3A MUC13

Column: jcav16p2720s1.pdf-7-TPM1
Genes (10): REG3A MXD1 LTF MUC2 CD55 CLDN3 TES MUC6 SYTL2 C6orf58

Column: jcav16p2720s1.pdf-7-UBE2C
Genes (11): TOP2A MCM7 KPNA2 NUSAP1 NME1 CDKN3 RRM2 MKI67 CCNB2 UBE2T SNRPD1
